Gene lists read by software from the paper's tables and supplementary files (Rummagene). Names were converted to human gene symbols, whatever the organism studied; row order is not kept.

Genes (7): C2 C4A F11 C3 F9 F10 F12
Column: pone.0254983.s003.xlsx-Statolith_analyses-FLASK
Caption: Ephyrae and statolith data.This file contains the data of C. tuberculata ephyrae measurements and statolith measurements at different experimental treatments.(XLSX)  Click here for additional data file

Paper: PMC8336884
